Paper: PMC9102473
Gene lists read by software from the paper's tables and supplementary files (Rummagene). Names were converted to human gene symbols, whatever the organism studied; row order is not kept.

Column: cancers-14-02195.nxml--Molecular_Change
Caption: carcinogenesis remains unclear, recent genomic studies implicating specific molecular pathways appear to be promising. **Table 1**  Summary of molecular changes implicated in malignant degenerationHypermethylated GenesOPA3MIR661PLECMicroRNAmiR-296-3pTranscription FactorFoxM1Gene MutationsKRASAPCSTK11EGFRKMT2DCDKN2ATP53PDE4DIPNF1
Genes (11): EGFR, PDE4DIP, KMT2D, CDKN2A, TP53, APC, PLEC, KRAS, STK11, NF1, OPA3
